Paper: PMC9622934
Source: Rummagene, which extracts columns of genes from supplementary tables. Genes are given as human symbols even where the study used another organism, and not in the table's order.

Column: fmed-09-952827.nxml--Protein_symbol
Caption: upstream regulators of the highly abundant proteins were found to be known transcriptional regulators (**Table 4**)  Top 20 upstream regulators of the 346 highly expressed proteins in human term healthy placentasHNF4ARICTORmiR-155-5pCLN3CAB39LKDM5APDGF (family)MAPTNRF1LONP1TLE3QKIMYCH1-6H1f1DDX5ONECUT1/HNF6HBA1/HBA2RB1HNRNPH1
Genes (20): GAP43, CKAP4, SMAGP, MRRF, TXNDC9, PEX19, ARSA, LZTFL1, CD209, COX17, RNASET2, ANP32E, CD36, THOC7, DBI, CTSC, ANP32A, LRPAP1, GGH, MIX23

Column: Table_3.XLSX-Prot_Immune_response_of_cells-Genes_in_dataset
Caption: for the miRNAs and proteins annotated to immune and inflammatory response is shown in **Supplementary Table 3**  miRNAs and proteins annotated to immune and inflammatory response  Click here for additional data file
Genes (129): RALA, MFGE8, ATG7, EXOC2, STAT1, DNM1L, RAB11A, THBS1, PSMD4, VIM, PAEP, EIF4E, HSPA8, PRKAA1, MESD, ISG15, PSMB8, GNAS, PFN1, PNP, UBE2L3, MAPK14, ARPC2, LMAN2, ANPEP, GULP1, LYN, CSK, CNN2, PARP1, SYK, CKB, PECAM1, CYFIP1, CRK, MIF, PRKCZ, GRB2, CALR, ABCA1, NAMPT, TRIM21, THBD, SIRPA, NANS, ERAP1, HSP90B1, RIGI, CD36, PFN2, IDH1, SIGLEC1, ELMO1, PTPN6, ABI1, ARF6, MAPK1, WASHC5, GNAI2, ASAP2, MFN1, CD274, ACE, BAK1, PXN, ACTR3, TRIM24, STUB1, EHD1, CMAS, RAC1, YAP1, CSF3R, AHSA1, SLC6A4, EIF4EBP1, SNAP23, SRSF6, DLG1, DYSF, STIM1, TOM1, OTUB1, CAV1, EIF4EBP2, GNE, SEC22B, CD93, FLNA, ACTR2, RALB, HSP90AA1, PYCARD, ABCB1, RRAS2, SLC1A5, DCAF1, RAB31, LILRB1, WASF2, LGALS1, TCIRG1, APPL2, CTSB, RAB35, RACK1, UNC13D, TNPO1, CTSD, ANXA3, RAB8B, ANXA1, ARPC4, RHOG, ITGB5, LGALS3, CLIC4, CST3, CDC42, CYRIB, LRP1, ENG, FCER1G, DNTTIP1, FADD, ANXA5, ARPC3, NHLRC2, MAVS

Column: Table_3.XLSX-Prot_Inflammation_of_organ-Genes_in_dataset
Genes (248): RABGAP1L, GATM, SLC6A4, JUP, RRAS, CASP4, CA2, MAN2A1, BIN3, SELENBP1, NRAS, CDH13, PSMB5, EEF1A1, LSS, ECHDC3, ARSA, GOLGA1, ADK, CRH, GPNMB, STING1, GSTK1, ZYX, GNAI2, LGALS1, ARHGDIB, CSK, TUBB4B, CAV1, TFRC, RACK1, MFGE8, LBP, HLA-DRB1, IGF1R, CKB, ITGA6, DDT, EHD1, IRAK4, ATP1B1, PSMB9, CD55, PARP1, FLOT1, TUBB, PARK7, RPS12, PDCD4, PPIA, IMPDH2, GRK2, IFI35, CSF3R, EPPK1, FKBP4, NSDHL, FABP5, MAPK14, GPX7, TF, LSM1, PYCARD, SHC1, IDE, PPP3CB, UBE2I, EHD3, FLNA, ANXA5, GCSH, LGALS3, CA1, ANXA3, PTPN6, B2M, LRP1, PRKAA1, HDAC1, CTTN, THBD, TUBB2A, MYH10, AP2A1, GSTZ1, FKBP8, F12, FASN, CTSB, CDH1, THOP1, RIGI, MGAT5, PRSS8, PRDX6, HSPD1, CTSD, PPT1, UBA7, AHSA1, IFIT3, ABCA1, SLC1A3, CD36, PRKAG2, VDAC2, AHCY, GPX4, NAGK, SEC61A1, HSP90B1, ARCN1, PRDX1, NT5E, LANCL1, KDR, ANXA4, PDE3A, SRSF2, PTPN1, FLT4, LRCH1, ALDH2, ALDH5A1, SLC2A1, SYK, ARIH1, PSMD1, ATG7, ACE, ABAT, FNTA, GBA1, NFKB1, APOB, RPS6KA5, GFUS, CPB2, AGTR1, VSIG4, STIM1, TYMP, ENDOU, ITGB5, CST3, PSMB8, NQO2, NAPA, C17orf75, FADD, OPA1, B4GALT1, STAT1, EHD4, PPP2CA, STUB1, PRMT1, MMUT, SBDS, AKT1, ANXA1, DHPS, CASP3, LYN, CBR1, KRT18, GSTO1, HNMT, RAC1, PHB1, GAA, PHB2, FDFT1, CPVL, PSMB1, ENO1, SQSTM1, TUBA4A, MAP2K3, ARID1A, ZC3HAV1L, ARHGDIA, ELAVL1, CD99, TUBG1, EIF3E, ACTA2, CYBB, IDO1, SEL1L, SLC52A1, OGT, PECAM1, UPP1, UNC13D, THBS1, RALB, ISG15, MAPK3, LRP2, MGLL, PSMB2, PAFAH1B1, CROCC, LGMN, NECTIN1, FTO, RAB11B, ADAM17, PMVK, MIF, FDPS, CYP19A1, RFTN1, GBP2, EPB41L3, RUVBL1, SCP2, CNN3, FCER1G, ACTN4, IFI30, ALCAM, RO60, FDXR, ACOX1, POR, FABP4, STAT5B, ABCB1, CFB, ACADVL, ALDOA, S1PR2, PDLIM1, BAK1, GSDMD, MAVS, CD274, HDAC2, CALR, APRT, EGFR, CYP11A1, VIM, ACO2, EIF4A3

Column: Table_2.XLS-Sheet0-Symbol
Caption: an expression level of ≥ 50th percentile of total peptide amount in each sample (**Supplementary Table 2**)  Highly expressed 346 proteins in human term healthy placentas  Click here for additional data file
Genes (345): DPP4, PAG1, CHP1, VIM, KRT13, LZTFL1, CHMP4A, YAP1, NFU1, TPR, SNAPIN, CCDC102A, CLPP, ST13, TOMM20, STX8, IWS1, STIM1, EIF4EBP2, MYL12B, RSU1, CUX1, KGD4, DSN1, SF3A3, URI1, PDGFRB, CD274, STOM, RGS10, DAP, PSME3, TMEM9B, NDUFS3, ATP1B3, ATP6V1F, MACF1, XTBD1, PBX2, ARSA, CCDC186, GTF2F2, SNAP23, OPTN, OCIAD1, PBDC1, SCP2, TMEM9, STIP1, BIN3, VPS28, G3BP1, TBCA, KRT18, MANF, SNX5, CD36, SYNE2, PDE4DIP, ASAH1, TUFT1, CCDC69, MIA2, BCL2L1, KIAA0319L, COPS7B, LRPAP1, SNAP29, MIX23, PLEKHO2, RNF40, IGBP1, PML, FAM3C, ANP32A, APOL2, TIMM44, TOM1L2, MTIF3, AKAP8L, RPA3, POLR2M, TRIP11, CCDC90B, PCYT1A, CD163, NDUFS5, PTPRJ, THOC7, GID8, TOMM70, NUCB2, ERVFRD-1, SH3GLB2, VPS37B, TRAPPC3, YWHAQ, GCC1, TMCC3, COPS4, CCDC22, BNIP1, APOO, P4HB, RANGAP1, ZNF830, EEA1, ANP32E, TPPP, RFC4, SMARCE1, ACTN4, TXNDC9, LEO1, GOLGA1, CDR2L, CD276, CTNNA1, RNASET2, RABEP1, LRRC59, PLAC9, VBP1, GAP43, CYGB, NUCB1, LETM1, RAI14, GATC, CRLF3, SYNE3, ATP6V1D, STX7, DAPK3, SERPINB2, HIP1, MANBA, SUDS3, CCDC6, MRPS22, TPPP3, EIF1AD, PAF1, RTRAF, ERGIC3, NDUFA5, DDX41, MOB1B, TMX1, COX4I1, NT5C3A, TRIOBP, BRI3BP, GABPB1, STX12, SMIM13, CD109, PEX5, COQ9, VTA1, GSTA3, SGTA, UACA, LGALS3BP, CIAO2B, TMX4, AIMP1, PGRMC1, FKBP15, RPLP2, UQCRB, FNBP1L, IST1, CHMP4B, UBXN7, ARPP19, ATP6V1G1, CSF2RA, ADAM17, NDUFB1, GCC2, CRTAP, G3BP2, PSMC6, NPL, MTPN, IRGQ, ATP6AP1, SNF8, COX5A, PRKRIP1, FIP1L1, GOSR1, NDUFC1, MZT1, UTRN, HGH1, CHRAC1, VTI1A, DNPH1, CKAP4, UBQLN1, PYCARD, TMED1, GSKIP, SNX2, CNPY2, COMMD9, GAA, NFYB, VAMP5, RNF20, ATP5MK, PCNP, DLGAP4, GGH, SMAGP, ATP1B1, SLIRP, COX17, IMMT, TIMM8B, COA3, TSNAX, MRPL12, TXNDC12, TFAM, SIL1, PLCH1, GOLGA5, COG6, LIN7C, PPID, TPT1, TXLNA, TMOD3, MRRF, HSPD1, THOC1, SAP30BP, UBQLN4, BZW2, NDUFB11, PPP2R1A, CAPNS1, MRPS6, HMGB2, NDUFV3, ARFIP2, COX6B1, RNF214, SPAG7, NIN, TMF1, S100A11, UCHL5, SPTAN1, OSTF1, BZW1, WARS2, HEXB, PALM2AKAP2, CSF1R, CLTA, STX17, SYNJ2BP, SPECC1L, MAN2B1, PEX19, HMG20A, CD209, LRRC1, TAGLN2, EXOC7, HSPH1, ANXA5, GNG2, SNX1, MANBAL, GRPEL1, HOMER3, KRT19, DBI, FYCO1, HNRNPM, CCDC50, BAG2, HMOX2, MSX2, GOLGA4, DNAJC5, AKAP9, STK3, MED28, MTFR1L, STX5, HAUS1, ST3GAL1, TNFAIP8, SKP1, NAGA, NDUFB3, EDEM3, NES, DDAH2, COG3, LRSAM1, PPFIBP1, ISCA2, WTAP, TOM1, PSMD9, GLRX5, VAMP3, CDK5RAP3, DCTN2, PTRHD1, ARFIP1, OTUD6B, RILPL1, EIF3K, RCN2, SRP54, CTSC, POLE3, RETREG2, EEF1B2, HOOK1, NDUFA11, EEF2K, FNBP1, MRPL11, MRPL1, MIA3, ERC1, MCUR1, SPTBN1, SH3GLB1, RPRD1B, UQCC2, FAM114A2, CGGBP1, PFDN5, PSME1, YWHAB
